Paper: PMC9160795
Gene lists read by software from the paper's tables and supplementary files (Rummagene). Names were converted to human gene symbols, whatever the organism studied; row order is not kept.

Column: fpubh-10-853041.nxml--Unnamed_0
Caption: practice toward influenza vaccine among HCWs was 47.29%. The detailed values are listed in **Table 2**  Descriptive statistics for influenza vaccine-related knowledge, attitudes, and practice (KAP)K1K2K3K4K5K6K7K8k
Genes (5): KRT1, KRT3, KRT4, KRT5, KRT7
